Paper: PMC8661833 (part 1 of 4)
Source: Rummagene, which extracts columns of genes from supplementary tables. Genes are given as human symbols even where the study used another organism, and not in the table's order.

Column: 439_2021_2397_MOESM20_ESM.xlsx-Foglio1-Supplementary_Table_12_Gene_prioritization_by_identity
Caption: Supplementary file20 (XLSX 43 kb)
Genes (1314): ABO DLG1 SPNS3 EMC1 MYO15B MEFV CNTN5 AGPAT2 LARP7 ADAR WDR13 COBLL1 PLEKHM2 TRIM22 OAS1 NFATC4 TAGAP MAGT1 POR ERCC2 CAT TUSC1 ARMCX4 RALGDS USP18 JAG2 KAZN SERINC3 MXRA5 MPDZ COL18A1 FAT4 CALD1 PTDSS2 RIOK2 ZC3HC1 USP47 PJA1 FNBP4 INMT CFAP97 IFNGR1 ZNF160 DUSP6 TGFBR1 IL12RB1 PAWR HIF3A ARHGEF40 CEBPE COG6 TYSND1 ELF4 SLC25A14 SPG7 UNC13D PLD2 PLEKHA5 MBL2 SH2D2A SIGLEC5 SELENBP1 TAOK3 FAM107A CFHR3 QSOX1 GPM6B STK16 KRT10 SPP1 HSDL1 DENND3 ZNF749 TOP2A EXOSC3 SDF2L1 LITAF OXNAD1 URB1 HYDIN FCHO1 CD300LF TRIP10 ZC3H18 ATP2C2 FKBP10 RPS6KA6 ROBO3 EPG5 SEC23IP THBD EIF3B PHC3 THSD7A WDR91 IL19 HPS1 SCN7A TMEM259 ADAMTS9 LUZP1 ASL UBQLN4 ZNF341 LRRC61 SPATA16 MYO1B SGPP2 MTHFR CACNA1A GIMAP4 PNPT1 ARHGAP4 PODXL YLPM1 CRLS1 ARHGEF37 ATP10D COL4A4 ADAM9 SUN1 RMI1 SIGLEC1 ZNF133 DKC1 SOWAHC ASXL1 SLC43A1 TUBGCP6 NEK10 BPTF CCR5 NAT10 RGL4 DRC11 PCNT TLR1 CHSY1 ODC1 KMT2A RBM41 ARHGAP29 R3HDM4 CLIP4 SLC27A2 FCSK RCAN1 ZNF333 SFTPA1 POLR1E TIMM44 CEP112 OR2C3 IL27RA MAP4 SELPLG TSEN54 RNF19B MROH1 SLC25A43 MICU3 ASMTL MMP1 RAPGEF5 MMP12 HAX1 PADI4 AKAP11 SLC35B2 SAMD9L F5 BCR ABLIM3 MAOB IFNGR2 DCAF15 CYP2A13 CHPF2 MROH2B BANP CIT ZNF10 MBD2 ITM2C TRIM38 POLE AKAP9 CEP120 LYST SPAG1 TARS3 AGAP3 RAB3GAP2 MINK1 FANCI FANCM COG7 RET FBRS TUBGCP2 APOBR FBXO36 IGLL1 NEK9 NYNRIN FZD4 CASP5 RHCG MLH3 ERCC6L2 ZC3H7B CLEC4D FAM181B SRBD1 FCRLA ITGA2B USF3 IKZF1 NKTR SYNPO SH3KBP1 CEP85L SPINK5 CIMAP1B IL17RA SPATA13 MLH1 SEC16A CETN1 LRRC34 EXO1 FOXK2 CWF19L2 HDAC7 CBX4 SRCAP HACL2 ZFHX3 ITGB4 C8B POLA1 ZHX2 AEN CHD7 HEXB IDS LRIG1 SSH1 APOL1 TUBGCP3 TRPA1 PER3 POC5 CASP8 ENPP5 AK7 NT5DC2 EFNB1 SRP72 CTSE COL12A1 ADAMTS3 EPB41L1 CDC14A LGALS3 BMS1 MRPL11 TASL ARRDC4 CFAP206 DNMT1 NPC1 MBIP ERBIN DDX60L NARF EPCAM GAK BTBD2 RPAIN ALOXE3 ANKZF1 NPAT DEPDC1 MLNR APOE PCYOX1L TAF1B ZNF222 CD48 RNF168 SYNE1 CDHR4 POMT1 TECPR1 UNC93B1 LRRC45 UTP6 HMX1 PPP6R1 SUOX SLC12A4 FREM2 ARHGEF18 TXNDC9 NIN CRELD2 FSTL5 MPHOSPH10 BCL9 LAS1L ERMP1 PTPRB USP19 SLC25A39 KPRP ITGA4 COBL DMBT1 TBX1 FLNA R3HCC1 SFT2D1 MDN1 ACTR5 HERC5 NOTCH2 LNPEP DAAM1 ADAMTSL3 HUWE1 C5 C20orf96 TBCD PPP6R2 C8A TRAP1 WAS SHC2 TBC1D2B PIGR QRSL1 MIA3 EPB41L3 CACNG6 KLHL33 COL9A2 SLX4 TBC1D2 COMT HEATR3 MAPKAPK2 TRIB3 AMER1 CLHC1 RPUSD1 FAM3A DYM FGD5 DAG1 CSE1L THSD7B BCOR MRC1 MLF1 POLR3E PRX NR1H2 RIMS1 SPART PPM1F MICAL3 PALB2 DSTYK PAX1 CNTROB ERVW-1 ANKS1A DHX38 AMN BNC2 STIL FAM13A RNF113A PIK3C2A DPP7 RFT1 SLCO2B1 ADAMTS1 PTK2B TMPRSS4 ATM MAST2 HS6ST2 FOXP4 E4F1 RNASE3 NUP88 NUP210 KIF20A ADD1 GGCX ZC3HAV1 MFHAS1 LIG1 MUC5B SFTPC XAF1 TLR5 ADAMTS2 DOCK2 PPARGC1B SGSH DUSP5 ITGA9 PAPPA TANC2 HCAR3 SLC44A2 CNTN2 CD300LG SLC11A1 MTOR CCDC22 PAN2 TNFRSF10B ATAD3B USP54 RALBP1 IL4R STAT4 JAGN1 JAKMIP1 SAMD9 ZNF185 TCF7L1 FABP6 TRIP11 SYNM PXDN PSTPIP1 FGL1 NLRP6 PIK3AP1 CYP19A1 ADAMTS13 FLG CACNA1E TBC1D22A MAP3K6 UBAP2 FPR1 TEX264 ADAM15 AFG1L TRAPPC10 MARCHF2 BRCA1 ACE2 PLXNB1 PDCD11 ERAP2 APC LAG3 ANXA13 FARP2 MSR1 NT5DC1 KHSRP PDGFRB ABCC2 PRR14L GRB7 SAXO2 ITM2A STK40 AIRE BST1 MSN ARSL RRP12 RAET1L ULK1 PLEKHG3 PSMB1 STEAP4 PEPD CPT2 MYCBP2 PIN4 MOCS2 TMPRSS2 NBAS ICA1L ARMC5 KLHDC7B COL16A1 ZNF703 HS1BP3 CWC27 CPAMD8 SARS2 DIDO1 MS4A4A AIM2 TOP2B ALMS1 GOT2 MICAL1 IST1 SHANK2 AFAP1L1 RGS12 PIBF1 DMD GBP3 CCDC9 VPS16 DNAI4 IL2RB COL6A6 COQ2 ZNF518A USP20 TRRAP ITGAL VPS13D PWWP2A MKKS ITGAE NPDC1 SMTN WFS1 FGD4 NOP53 SOCS4 RECK HYAL2 LRRC36 CYP24A1 APBB1IP FANCF KLK10 SASS6 TMEM232 ZMYND10 TSPAN8 LTBP3 ANKRD11 C1orf162 ZNF343 PRF1 SCN5A MYO9B ATP6AP1 GOLGA3 VAPB NUP62 EP400 PTPN22 PLA2G7 SIAH2 TASOR MMP10 TMPRSS11A ZZEF1 KCNH7 LRRC38 SEMA6B PALD1 DBF4 IRAK1 WSCD1 USP53 MAPKAPK3 SSTR5 GALNT14 PDE5A TYK2 IRAK3 EBNA1BP2 SASH1 DNAJC11 ZNF282 MLXIP PITRM1 FHL1 IGFBP2 CFAP410 CSF2 TCF3 APPL2 IL17RC PIEZO1 BPI GPSM2 CD40LG ABCA1 CREB3L2 SOD3 SIRPB1 PGM2L1 CSRNP1 VPS11 ANPEP PRRC2B PNP NLRC5 FAM20C PIKFYVE DZIP1 PFKL CAMP C6 SH3PXD2B MCTS1 VGLL4 TXNDC11 LEPR ULK3 XIAP EXOSC5 ETV1 SSPN TBC1D9 HPGDS GATA1 LAMA2 FHIP1B GFER NKRF SGCB ABCC3 BLK ATP6V0A2 IL6 CSPG4 ST6GAL2 AGFG2 DST NUDCD3 ID4 PINK1 PIK3C2B OTOF VSIG10L HAVCR1 RFX1 PERP TFRC SYNPO2L RFWD3 CCR7 SNAI1 ZRSR2 PLEKHO2 GATA2 HAVCR2 SCARB1 CHMP1A POLR3C SENP5 FERMT1 MECP2 DDX47 IL12RB2 ABLIM1 VPS26A SFTPB ECT2L TNS1 PRND ATP10A IRAG2 GRIN2D ZFR RGS22 TP53 FAM193A IFITM2 ATRX PRDM2 CYP3A5 CDK5RAP2 TULP4 TIAM1 TNIP1 C9 SIGLEC14 SPECC1 ZNF337 CCDC60 KDM4C CFAP68 MYO5B IFNAR2 CEP97 HTATSF1 TNFRSF13B CWC22 MMRN1 LPP ZFTRAF1 CHL1 CLC RELB CD207 DVL1 GRIPAP1 ENTPD6 GIMAP6 ITPKC COG1 CAPRIN2 ECHDC3 MMUT HSPB7 PSG2 CDH12 TSPAN7 RAPGEF3 TBC1D9B RANBP2 APLF PADI2 MS4A15 SPATA18 COL6A1 SGSM2 VPS33A BRCA2 FBF1 MMAB ID3 DEAF1 NLRX1 FLT1 ANKRD27 IFIH1 G6PD MON2 MYC EGFLAM CYP2B6 NOP56 ADCY4 CCDC3 FRMD6 GSN COL4A6 NES PARD3 COL5A1 KMT2D RAI2 ZHX3 TTC7A SCYL1 TFF2 TCTN3 C5AR1 PAN3 CYP1A1 HDAC6 CCRL2 TCERG1 MOB3C ARHGEF10L CD19 WASHC4 TLR3 KRI1 SH3TC1 PARP12 NUMA1 TLR7 STARD8 CCL25 RP2 PLCG2 KRT24 DPP8 SKIC3 DCDC2 SIRT5 RENBP SUGP2 SEMA4C APOL2 IFT43 LRFN3 TMEM171 PALMD REPS2 DTL ABHD8 AHNAK KANSL1L ADAMTSL4 USP9Y VAX1 SLC35A3 CERS5 STAB1 NOA1 LBP FLNC PMM2 ANKRD35 DOCK9 DDX60 EPHA2 SERPINA3 IFI44L BPIFB1 FYCO1 PPP1R15A IL7R CIMIP1 SAAL1 CASP7 SERPINB5 CHIT1 SIRAL2 LLGL1 INPPL1 PRSS16 CDKN1B RMND1 CYP4F3 TRAF3IP2 ZFYVE19 ARRB2 AASS CLEC4A TMX4 PRKX VPS18 RBM10 MRPL4 CCDC17 HIVEP1 ZNF366 BTN2A2 PKP2 VPS8 PRDM1 PLCE1 SEPTIN9 FLII CBFA2T3 SUN2 BTN3A2 ZBP1 RNF144A LDLR TSSC4 CFP UCK1 ADAMTSL5 CSTPP1 RSF1 INTS1 PRKD3 CHFR KLHDC4 TET1 NOD2 ITPRIP GNLY THBS3 DNAAF9 SPNS1 UTP14C INPP5B SLC12A2 GC CYB5R3 NLRC4 FMN1 ZNF404 DDX49 KDM6A RBM6 GPX4 USP36 TMEM176B THAP11 MGAM RRP7A VPS13B FBXW5 PPFIBP2 ITGA6 PLP2 SPARC APOL3 GARRE1 CTSB RTP4 GLI3 ENOX2 ITIH4 MOGS SH3BP2 WWTR1 TNFRSF9 HLA-DRB5 EIF4G1 BPIFB2 PLXNA1 PER1 SEMA6D CYBB PLXND1 NBN HELZ2 ATAD3A PCDH12 SLC35A4 LAMC3 RARS2 SNX14 CFI PFKFB4 RTN4 SNX8 NUP188 AKAP8 LAMA4 SLC26A8 MST1R TCN2 BCL6 DAAM2 ARFGEF3 CFH ELOB CRISP3 PARP14 TUBA4B PHLPP2 ABCA13 RBMX ZNF354C ZNF718 MAP1B CASKIN2 CPNE3 SMCHD1 ASAP2 CTLA4 PRPF39 ADAM17 MED14 ETV7 CLEC4M LIFR LRRFIP1 ENAH TANC1 ERBB2 TNFAIP6 SON SFRP4 GUF1 ITPR3 MYH9 DLST CEP250 BCAR1 KCNK17 TRIM25 TCN1 ODAD1 GALNT15 COL5A3 BMP7 ADA2 DCAF5 SURF6 PVR OTULIN NOTO PLEKHG4B SOX4 CARD9 NOL10 RNF149 CD93 TMC8 PLEK NEK5 DTX2 MACC1 GPNMB LOXL2 BICRAL EGFL6 EPSTI1 PHIP MIER1 GSDMA CPA5 PTPN18 TRIOBP ITIH5 CFTR SLC39A3 AQP9 FAAP24 UNC13B C4BPA GK SEC24C CEP350 RECQL4 PIGO UNC5B TTC3 DSG2 IDO2 CFHR2 ELP2 SP140 MAMLD1 TJAP1 DOCK1 KIZ TNIP2 TET2 LONP1 PLXNA2 ADH1B SPPL2A TMBIM1 IL10RB OAF CNTRL ZNF704 BIN2 PLEKHA4 RNASEL IL34 PACSIN3 MSH6 GTPBP1 MED13L URGCP RAF1 SH3BP5 CD3G CHRAC1 P2RY13 CSF2RB HECTD4 SEL1L3 KSR2 MCM3AP FBN1 TSPO ZNF700 SHANK3 EMP1 MPRIP CASP4 ZFP36L2 STING1 AKAP1 SMAP1 ADCY3 ALPK1 ATF4 FLG2 OXCT1 SLC26A6 TRAPPC9 ZNF106 SARM1 ENOSF1 SSH2 ZBTB10 MYBL2 MASP2 LNX1 SMC6 ICAM1 SLIT3 XYLT1 ZNF497 FANCB ZNF195 SCN4A ROBO4 RMND5B OAS3 GAB4 TPSB2 POLG HTT PTPN13 USP31 TSC2 ACP5 NEIL2 FOXN1 ERCC4 CHID1 ENDOD1 C3AR1 HLX NSUN4 FURIN FCN3 ADGRA3 RGS3 CXADR RNF43 CCDC86 EFL1 BLTP2 ALDH3A1 F8 F2RL3 NARS2 DNAAF3 REPIN1 ARAP3 IRF2BP2 CR1 LZTS1 KRT72 DIAPH2 EIF2S3 FGG PRLR MTHFD1 CD68 EIF2AK4 KATNIP ATP7B TICAM1 SNED1 PTGES2 NGLY1 NOL8 TBP TSPYL2 TEKT1 C7orf57 EFHC1 GIGYF2 WBP1L DHRS12 GCFC2 VWF PCSK9 DNASE1 RNF213 UNC45A PROB1 PRKDC ORAI1 RAG1 EIF3F GNA12 CSF3R EGFR STAT2 HIRIP3 RBM19 RRM2 PTPRZ1 DCHS1 DOCK6 SUCLA2 MICALL2 PML CARD14 GNAS ARHGEF15 FBXW4 AKAP17A PUSL1 GLA CLEC1B SLC24A4 CEACAM8 LETM1 PRMT2IP NFAT5 GCN1 CHI3L2 EFHC2 SMC5 ZC3H6 AKAP13 AGL MLKL GLIS3 PAMR1 DPH1 N4BP2 CCNL2 TAPT1 CSF2RA GCC1 GBP4 PRCP NRIP1 ZBED5 UGGT2 NEBL CUL9 PSD3 ANKDD1A FUT2 SEZ6L2 KANK2 MASP1 JUND OXR1 SBNO1 CCDC57 KIAA0513 KLF2 ZEB2 CEP164 PARP9 FCER2 KIF1C IL23R DNAAF11 MADD TRAK2 GABRE NHSL3 LCP1 PIK3CG ESF1 ARRDC2 UACA FANCA C1orf141 SMG6 RMP64 SMG5 CFHR1 TP53BP2 IMP4 PRR18 CEP68 COASY INTS6L GZF1 FLYWCH1 RNASEH2B ODAD2 ATOSB FMO3 MMGT1 AP3D1 EDEM3 RFX5 ANKIB1 BCL2A1 SEC31B TGFB1 PLG ARL6IP4 PPP1R13B MAML1 IPMK SDC3 FAAP100 PDE6B MTRR PDX1 LRBA IFIT2 SP110 VCF2 NLRP1 RTEL1 REM1 FARP1 CCDC120 MFGE8 INO80 FBN2 QSOX2 ZNF841 TRANK1 CCT8 CFHR5 DUSP1 ACKR1 DRC9 RAD23A LXN GIPC2 FOXO4 STARD9 NUP214 TM4SF20 PARVB SLFN12L LTF PPFIA4 POFUT2 IFIT5 BCL10 DENND2A PTK7

Column: 439_2021_2397_MOESM19_ESM.xlsx-Foglio1-Unnamed_6
Caption: Supplementary file19 (XLSX 54 kb)
Genes (5): FBRSL1 NR1H2 ABO SLC22A31 SFTPD

Column: 439_2021_2397_MOESM19_ESM.xlsx-Foglio1-Unnamed_8
Caption: Supplementary file19 (XLSX 54 kb)
Genes (8): OAS3 NR1H2 SFTPD PPP1R15A FBRSL1 TYK2 ABO SLC22A31

Column: 439_2021_2397_MOESM21_ESM.xlsx-Virus_Interactome-Core; 439_2021_2397_MOESM21_ESM.xlsx-Virus_Interactome-Core_Genes
Caption: Supplementary file21 (XLSX 12241 kb)
Genes (312): HMOX1 NHERF1 TOR1A PKP2 CHPF ITGAL INHBE CEP350 CDK5RAP2 GNG5 TSLIG3A AKAP8 DNMT1 RRP9 SIRT5 MARK3 NUP58 PCNT TIMM10 ACAD9 AKAP9 ZDHHC5 HS6ST2 CEP250 PALS1 TOR1AIP1 ATP6AP1 FKBP15 BCKDK NDFIP2 TMEM97 NUP62 GIGYF2 PTGES2 EXOSC2 HECTD1 CCDC86 SDF2 PMPCA USP13 POFUT1 GCC1 OS9 ATP5MG PIGO TARS2 NPTX1 PTBP2 TCF12 MOV10 WASHC4 TIMM8B RTN4 ACADM FKBP10 NUTF2 DCTPP1 CIT ACE2 GFER MAP7D1 NIN SLC30A7 COQ8B AKAP8L NUP98 GNB1 ERGIC1 G3BP2 ITGB1 CYB5B RNF41 PMPCB HOOK1 LARP1 MAT2B COMT NUP214 ZYG11B CYB5R3 G3BP1 CSNK2A2 LOX MRPS2 NARS2 CHMP2A MIPOL1 RAB18 PLEKHF2 LMAN2 SELENOS NGLY1 UBAP2L NUP88 UBAP2 QSOX2 CEP135 CRTC3 TBCA ERLEC1 GTF2F2 GRIPAP1 ELOB TIMM10B PIGS PHB1 SAAL1 SRP54 RPL36 MIB1 RBM41 ATP6V1A ERC1 TMPRSS2 GHITM AGPS PLEKHA5 CSDE1 FBN1 AP3B1 NDUFAF1 STOML2 FAR2 PITRM1 FURIN DPH5 RAP1GDS1 GDF15 MARK2 FKBP7 NINL TBK1 RAB7A NPC2 FASTKD5 GOLGA2 ECSIT PRKAR2B WFS1 MYCBP2 DDX21 SEPSECS RAB10 PRIM2 MRPS5 ADAM9 BST2 EMC1 SPART NDUFB9 PABPC4 SLC44A2 EDEM3 TLE1 RAB5C RIPK1 PRKACA SGTA COLGALT1 SMAD3 CLIP4 EXOSC8 RBM28 PCSK6 NEK9 DNAJC11 PLD3 KPNA2 CTSL VPS11 IMPDH2 CLCC1 SCARB1 HYOU1 AASS RAB2A NOL10 RALA SLC27A2 ATP13A3 ALG11 SRP19 FBN2 POLA2 ATP1B1 CNTRL F2RL1 SCAP RHOA REEP5 SIGMAR1 EXOSC5 RAB8A AP2M1 AP2A2 FBLN5 ABCC1 RAE1 ARF6 SUN2 UPF1 BRD4 POLA1 ELOC SBNO1 AATF CWC27 TUBGCP3 PLOD2 NDUFAF2 UBXN8 CUL2 GPAA1 FYCO1 EIF4E2 PPIL3 PABPC1 MRPS27 EIF4H FOXRED2 PRIM1 GGH TIMM9 CENPF HSBP1 GGCX COL6A1 PHB2 CHPF2 DNAJC19 GLA SNIP1 BCS1L UGGT2 HDAC2 DCAKD MEPCE NEU1 NUP210 PVR PDE4DIP CTSB GOLGA3 EXOSC3 DDX1 MFGE8 TYSND1 DDX10 PUSL1 ERP44 INTS4 STOM HS2ST1 RAB14 STC2 ERO1B ANO6 ACSL3 GOLGA7 ADAMTS1 TRIM59 PSMD8 LARP7 GOLGB1 TOMM70 VPS39 TIMM29 BZW2 RBX1 NRP1 PPT1 THTPA DCAF7 TBKBP1 GORASP1 NSD2 REEP6 SIL1 SLU7 SCCPDH FBXL12 TAPT1 MPHOSPH10 PLAT POR RAB1A IDE TUBGCP2 NLRX1 PRRC2B ALG5 GRPEL1 MRPS25 JAKMIP1 NUP54 BAG5 NAT14 NGDN ETFA TLE3 CSNK2B PDZD11 MARK1 YIF1A CEP68 TMED5 MDN1 ZNF503 GCC2 PRKAR2A AAR2 IL17RA

Column: 439_2021_2397_MOESM21_ESM.xlsx-Virus_Interactome-Overlapping_Genes
Caption: Supplementary file21 (XLSX 12241 kb)
Genes (91): CHPF2 EDEM3 CWC27 VPS11 EXOSC5 COL6A1 QSOX2 NOL10 LARP7 MDN1 POR WFS1 FKBP10 GCC1 NUP214 RTN4 NARS2 FBN1 MYCBP2 PUSL1 TMPRSS2 FBN2 CCDC86 MPHOSPH10 GLA TUBGCP2 PITRM1 SUN2 CEP250 JAKMIP1 SIRT5 HS6ST2 GOLGA3 PVR EXOSC3 GIGYF2 CDK5RAP2 AASS AKAP8 TAPT1 SAAL1 WASHC4 TUBGCP3 DNMT1 UBAP2 GFER POLA1 MFGE8 NGLY1 RBM41 FURIN ATP6AP1 CIT ELOB PIGO GGCX UGGT2 PLEKHA5 PTGES2 ADAM9 CNTRL COMT TYSND1 NLRX1 PKP2 EMC1 NUP88 NUP62 NIN CEP350 NUP210 PRRC2B SLC27A2 AKAP9 CLIP4 SBNO1 PCNT SCARB1 CYB5R3 FYCO1 DNAJC11 NEK9 CTSB CEP68 ITGAL GRIPAP1 ADAMTS1 SPART ACE2 IL17RA SLC44A2

Column: 439_2021_2397_MOESM21_ESM.xlsx-Virus_Interactome-Candidate_Genes_with_Degree_1_with_at_least_one_Core_Gene
Caption: Supplementary file21 (XLSX 12241 kb)
Genes (2060): VCAN OR8A1 CCT8 PDX1 PLAU SCD5 GPATCH2L OR1L1 GLRA2 PRCP DPAGT1 MAPK1 KLHL33 ASB14 P3H2 HEBP2 ERCC4 OR4D9 HRH1 TRIM36 NAA38 TAF2 PPP1R12B SUV39H1 SPAG9 SNW1 SEC24B VEGFB OR52K2 FLG OR8D1 ACSF3 KIAA1614 CCNG1 DMD WDR36 TAB3 KAT6A CX3CL1 NUP62 OR2AK2 XPNPEP2 TAS1R1 CCDC8 DIS3 BTBD2 HMGA2 CAND2 KMT2C ADCY1 VDR CLCNKA MPHOSPH6 KIF4A ZBP1 GLI1 LIMCH1 ACE2 AUTS2 EFNB1 UVSSA NEK2 BAHCC1 KMT2A SEC16A NUF2 NCOA6 NUMA1 FOXF1 RBM19 WFS1 LIPE PRKCSH MMP9 CENPC IFT57 ARRB2 ATP2B3 POU2F1 TRERF1 TRIM41 FASTKD3 CRAT AGT OR5H14 ATP11A COL15A1 XAF1 DGKG SNAPC5 POLG CYSLTR2 CDCP1 ITGA2B MYO7B CYBB RAG1 CSF2RA GOLGA1 MYO1E BIRC6 AKAP8 LNPEP LTBP4 CRMP1 ZEB2 ADAM28 KMT5A LHCGR ZNF687 HPSE GEMIN5 CEBPZ PDYN MAGED1 PLIN1 PDZRN3 VAPB UTP14C EIF5B PIK3R5 COASY PSMB1 RPP38 ARR3 DISC1 PABPN1 F8 CEP290 PLA2G3 OR52M1 CDC25C NUP188 CWC22 CRTAP TNR GRIN3B ASB12 OGFOD1 OR1J1 UGT2B11 CLCNKB FA2H CNKSR2 NVL MCM2 CHD9 DENND1C BPIFB2 OR52H1 SPART FAAH2 DEFA4 ADAMTS2 SKI ALDH18A1 DOT1L SCN10A NUP133 CHD3 MSR1 PITPNM2 PLA2G4D PTGER2 MRTFA PASK MRPS30 WASHC1 APBB1IP ADAMTS18 NOTCH3 SOWAHC CEP68 CTSH ADCY3 TMED3 TRIM42 HERC5 GPC3 OR7C1 SYDE1 FBXO10 KMT2D NLRC3 PGRMC1 MSN BCL9 GPR83 ATP6V1F LAMA3 OR2C3 KIF27 ABAT IFT43 PSMB7 MLLT1 TNFRSF1B GRIN2D KCNG2 OGDHL PINK1 MLXIPL ICAM1 INCENP PLEKHG2 ARHGEF40 P3H1 AKAP9 NIN RBM10 MYH4 FECH ATP5MF TUBGCP6 ATP6V1B1 PAOX APP CDK5RAP2 RPL29 IFT74 CEP83 S1PR3 NDUFV3 ADAMTS20 CWC27 FBN1 UBQLNL MAP4K2 LCTL RAB38 COL22A1 PON1 UTP20 TMEM63A KIF16B DDX49 PIK3C2G ADAM17 NKX3-1 SMCR8 NMUR2 BAIAP2L2 PLXNA2 MAK16 PLIN3 FLNA SEMA7A OR4K17 MFN1 TAF1B NKAP BMS1 MLLT3 KIF15 IL19 ANKS6 ACOXL REC8 PARVB FLNB CPT1B SYTL4 PRUNE2 DHX36 CLCN2 FBXO7 COL21A1 MEFV DLST PRKCE KCNMB3 PDZD2 B3GLCT ANO8 ASPM RPA4 DHX35 AMOT ODC1 PELP1 KLHL38 THSD7A HAS1 FASN APOE FSHR G6PD CAPN1 ERBB2 CLEC4D HMMR PDIA2 CHUK AP1G2 ASB11 UBE2W CHGB CNOT2 KALRN NUP160 PATJ NPHP4 SGO1 NPC1 ACADS NME4 GCFC2 HSPBP1 ADAMTS5 VPS26A ZFPM1 CKAP4 PLA2G7 SETD1B LRRK1 SLC2A4 DTYMK DYNC2I1 MCM8 ADCY4 DDX47 ELN CLIP2 FBXL18 SEMA4D GLB1 TLN2 LSG1 ZGRF1 CD36 CACNG5 PHEX CGN RGL4 ASXL1 KTN1 ZNF609 OFD1 SPAG16 TRIM65 MYH8 TRUB1 ITGB1BP2 CCT6B ZNF703 DDIAS OR2L3 MYOCD ULK2 PEX12 ARFGAP3 OR56A5 KIF17 VPS16 PLCB4 SYT16 RNF19B ZYG11A EFCAB8 PLTP CEACAM8 NUDCD2 UTS2 KLHL32 CCR7 ARHGEF17 RAB13 COL1A2 CDKN2A GAK JAG2 DPP10 MRPL30 EXOSC6 OR8S1 TCOF1 SGIP1 UBA7 SCYL1 IL13 RAB21 RHOBTB3 NUP214 OR14A16 OR1A1 FUCA1 VEGFD PLXNA4 KDM6B KIF19 TBPL2 GABRG2 DNLZ LRP8 YBX3 PAN2 ACTR8 P3H3 OR4L1 KCTD19 OR1L3 AGRN PARL SEMA3D PSMD5 ATP7A KIF20A PPP2R1B TICAM1 FYCO1 AGTR2 SEC23A POLR1B ARHGAP6 YY1 CGA NIFK FOXD4 SMG5 MRPL10 TULP4 CDC42BPG POLA1 AGTR1 FURIN HIBCH CPS1 OR7E24 MPHOSPH10 OR13H1 IL32 MRPL46 TSLIG3C PLEKHH3 IL7R OGDH GCGR PDE4A HAO2 RBBP6 MAP3K9 CYB5R2 AURKB SHB CMC4 MMP24 CYB5R3 PPEF2 SHARPIN ACTR5 UTP14A PCYOX1L RPP30 CYP4V2 PDILT CLIC6 DSG3 COL5A2 PNPT1 GPC6 OPN1LW UGT1A4 RAB36 VWA8 OR10J1 SEMA3A TNRC18 GIGYF1 OR10H3 PTPN23 OR10A5 DLG1 ITSN2 GATA1 CST3 ADAM8 COL19A1 RHO ICAM3 MYH2 ACOT4 LAMC3 TTF2 OR52N5 EPHA1 CNKSR1 SUN1 SRPRA KCNMA1 ZFYVE19 HCFC1 COG3 MAP4K4 PLK5 RBMX OR3A1 MTMR4 COL4A4 CTSA TAGAP CRACR2A CCP110 EHD2 PLEKHA5 FRAS1 RAB11FIP1 SAMD15 KLHL29 LTBP1 PTF1A ACSF2 MEP1B IL2RB KIF13B IFT172 SRPX2 ESPL1 MRPL58 OR6N1 NOL6 SND1 SKIL TLR7 PRDM7 LOXL2 OR10A4 FBXW5 DNM1 UBOX5 EPHB3 ADAMTS8 NKX2-2 LETM1 THBS3 MID2 DNMT1 TNN DDX51 OR4X1 PADI2 OR52N4 HSPG2 COL13A1 GLI3 NKAIN4 OR51F2 CHRDL1 RTKN DVL1 MRPL52 BCL2L11 C2CD3 APOBR MYH6 NOC4L GNL3L GCN1 PLA2G4F GLS2 OR8I2 UBA1 SRPK1 PLA2G4E CBLL2 ARHGEF6 CETP MCM6 FZD6 SYNE2 MTOR WDR38 DAP3 OR6M1 COMT APBA3 SYDE2 ADAM12 TWIST1 CIT POP1 DAG1 SIAH2 GPER1 PHC3 HEATR1 DDX18 FBLL1 LAS1L RNF103 DGKQ CCNB1 KIF6 SEC14L3 NRIP1 TRAPPC9 GPKOW ADAMTSL1 OR2M5 ABTB2 OR14A2 NES VLDLR OR2G2 MYH1 GJB2 OR6B2 ALG13 GFRA2 CAD KIFC2 HNF1A ARHGAP5 PAN3 ACKR2 RRM2 FBXO8 EXOSC5 CAMK2G KIF1C ADAMTS17 ZC3HAV1 CASP8 FARP2 PSMA6 AKAP1 STON2 OR5AC2 FANCI PLEC FGFR4 BOP1 OR6B3 TLR3 SEMA5A UBR1 ASTL HDAC5 OPHN1 ACTN3 GOLM1 MYLK2 TYSND1 CSPG5 USP47 RALY ATP12A MITF HDAC6 MRPL38 IGFBP2 MYBBP1A GALR3 SLC12A2 TRAPPC2 KIF2B ANK3 TIMM17B IFT88 PRLR SP3 RAB40B ABCA1 FBLN2 ANLN ASIC1 BAHD1 RRP7A RCN1 MESP2 FBRSL1 PDCD11 ARSA OPRM1 OR7G2 MTNAP1 LGALS3 ESF1 PTK2B BIRC5 TGS1 PRNP CFTR KLHL35 OR7G1 RANBP2 GRM1 COQ9 CSF1 SNAPC3 FOLR3 ANKFN1 TEX264 OR5H1 PITPNM3 ADCY9 FOXN1 SDHD LTBP2 SYNE1 CRNKL1 STAG3 OTC VAV3 COL11A1 COL18A1 EPHA2 SRRM2 PERP DLC1 FFAR3 RRP36 CACNA1A ITGAX CAPNS1 MBD2 DPP7 ZDHHC4 RAB3GAP1 MTNR1A GRPR FOXE3 CENPQ FLT1 COL14A1 IFT122 MYH3 UGT2B4 ITGB4 KLHL11 CHD5 ASB17 PHKA1 SRPRB OBSL1 MECOM GPSM2 SELPLG TAS2R60 DENND4B IL17RE AHI1 TAS2R5 TBXA2R KIF25 OR6C1 PLAUR TAF3 NSDHL ABCC8 AP1G1 GOLGA6L2 UNC13D TBC1D2 SERPINB3 ASCC1 ACTRT3 KCNQ5 RELCH IFI16 HAUS3 PSMB11 AREG MYO1A SDC3 DTX3L FOXQ1 CCDC120 TAS2R41 FOXD2 EP300 MMRN1 ROCK2 ACAN KIF9 WDR17 AOC1 OR13G1 TLN1 PRKX OR52L1 ARAP3 TOP2A SEC14L2 RBMX2 KCNU1 TAF11 CEP250 CCNB3 KDM7A PCGF6 GDI1 WASHC2A GPC4 RAD23A TUBGCP2 MALRD1 OR2D2 ADAMTS4 COL12A1 CEP131 AMACR ARHGAP30 CEP43 PTPDC1 CNOT12 MPRIP SH3KBP1 EIF2S3 TLE2 OR10H1 CABIN1 TNFAIP6 COL4A3 ITGA9 LSR F2RL3 HTRA1 SLC16A3 CACNA2D3 KNL1 ORC1 DNASE1L1 MZF1 VPS8 TBC1D31 KDM3B SPARC FBF1 GLI2 RADIL LMO7 SRPK3 RRS1 NUP210 MICALL2 EPB41L4B PMM2 BCAN POFUT2 VPS11 ATP6AP1 TMPRSS4 ITGA4 FOXD1 OR56A4 ARHGEF18 ITPR3 OR4K14 COL6A2 PLEKHG5 TUBA3E DGKK MIA3 OGT OR2L5 ANKRD42 WDR33 EBNA1BP2 SYT8 CAMP WNT8A SMG6 OR52I2 CBX4 CLIP4 OR4D2 GALNS LAMA5 RNASEL VPS41 SDC4 OR2B6 PIK3R2 PLEKHG4B PLCB2 XRCC1 ADAMTS7 TRPM2 CEP63 SCARB1 PCSK5 RPS6KA6 MAPK4 LAMB4 OR3A3 ITGAL PLG LRIG1 CAT C5 ITGA6 SPTBN2 KBTBD12 RABEPK MTNR1B ARHGAP45 TCHP XDH PDE6B OAS3 ATP6V0A4 UGT1A7 GTF2F1 TTC28 ADRM1 INO80D AK9 B4GALNT4 PARD3B MGAM YME1L1 FTSJ1 ANK2 EIF2S3B ACTL7A MLKL OR6C65 BTC IST1 ASB15 TNFRSF10A F13A1 SKP2 GRIN2C HAUS7 CEP162 CD33 COL27A1 REM1 GNAT2 EPHA5 LIG1 CSF2RB PLA2G2D CACNA2D2 MCF2L2 POMC TCN1 MYO5A TDRD9 ADAMTSL5 OR2AJ1 NECTIN3 RNF168 SF1 BRINP1 RNF215 P4HA3 PUM1 TUBGCP3 CYSLTR1 KSR2 PSTPIP1 GTF2E1 MYH7B OR51I2 SLC27A2 PDCD6IP MYH15 SNX18 ADAMTS3 MTCL1 COL6A3 LDLR HECTD3 ATAD5 DIAPH2 OR10H2 BMX AFG2A ITPR2 OR2T12 LAMB3 DDX54 KLHL40 SKIC3 TXNDC11 HELQ CD93 TOMM20L COL28A1 OR6S1 SLC25A10 DRD4 EGF MYO5B RGPD4 IFT54 ARHGAP32 FLNC CNOT4 PCF11 KLHL34 FBXO16 MYO3B MON1A KISS1 HMGN1 COL5A3 ATP8B4 PLXNA1 MEF2A CHSY1 LPA RTP1 KLHDC7A FARP1 LOXL4 PUM3 MAP3K10 ADAMTS12 OR5AU1 NUP85 CNTRL ALDH3A2 ETFB FBXW9 LTBP3 SRP14 OR5M11 ACSL4 FPR1 CBX2 GRM8 MCMDC2 LAMA4 HIP1R DCAF11 DSC2 AGA KAT2B NTF4 PHYH TNFRSF10D KRI1 MAP3K1 LAMC2 MAOB RXFP4 TGM4 TBCD PDE6A MYCN CHFR TAF1C PLXND1 KIAA1549 OR13D1 KDM5C LAMP1 HSP90B1 MMGT1 RAB33A ANK1 ADAMTS16 SCN5A SLC15A4 OR5F1 KIAA0513 ATG13 QSOX1 PRDM6 INSL3 WSB2 DSG1 PTGDR OR2V2 HCRTR1 PPARGC1A DMP1 CTNNA3 AHCTF1 VWF UGT2A1 PASD1 OR4D6 RDH10 ULK1 EXOC3 FFAR1 PYY GMIP MCAT VAMP7 HAX1 PIGR NEK9 AKAP13 CEP164 UBE3B TET2 ACTRT1 ERCC6L DCAF6 SYNJ2 LAMP2 WDR25 MYO7A SNAPC4 VAV2 TBC1D10B EAF1 GRM3 WTIP NDUFA10 PCDH8 RPS6KA4 GRID2IP RALBP1 NBEAL2 HAUS6 ABCB6 GFER NUP62CL SPP1 COL9A2 GALNT2 CHD1L PLB1 HERC1 IL6 GPR150 APOC4 PIGU DKC1 CETN2 MDN1 HCAR3 RYR2 DYNC2I2 ADGRG3 UCK1 SEC31A IFITM2 HDAC7 ASB18 MYH9 DZIP1 PSME4 PGC CPEB2 OXA1L TAS1R2 PIGC CFP NUDT7 REPS1 ADAP1 IL3RA PACSIN3 REPS2 ICE2 SAP130 WDR86 CCL25 OR10G9 CEP192 FBXO11 SORL1 NCOR2 NUCLEOLIN PSD COG7 COL4A6 MYCBPAP ARAP2 OR2A25 DPP6 RAB19 CASP4 NMUR1 NMBR CACNA1B SEC24C NAF1 NRG2 FXYD3 HS1BP3 MYO16 BST1 GRHL3 ARL11 STARD9 SEC24D RRP12 SVIL TAF7L LNX1 CEP152 ACOX3 GIGYF2 GNRH1 CGAS RANBP9 OR6C2 OR52E4 GNRH2 NAT10 MMP1 PDIA6 BRCA1 TRIP10 CDKN1A SYCP2 DAO AQP9 RET LIMD1 KASH5 OR5J2 MAPK7 ADAM15 RXFP2 TBC1D2B ABCG8 SYNE3 OR10G4 TGFBR1 FOXJ3 BRS3 BMP15 CSF1R ICE1 AR PDZRN4 ATF4 APOA4 SCN1B NCAM1 IKZF1 PJA2 ITGA7 DHX37 UBXN11 SPTBN5 SCD DNAJC13 NCAPG DHX57 NCAPH TRIM64 OR51S1 OR7A17 ELOA2 RFPL2 IMP4 DCSTAMP CHMP1A RPL3L P2RY2 PDE5A CYP4F12 TRIML1 STARD13 SH3RF3 OR1D2 EFL1 CACNA2D4 RIOK2 ITIH2 ARHGEF39 MEX3C MYH7 PSMD9 EIF3B UGT1A3 CD3G CHM HYDIN MARCHF2 SURF6 ASAP2 KLF1 TNFRSF10B KIF26A CEP97 ECT2L SORT1 EGFR FTHL17 TRPV1 UTRN COG6 TUBB1 THSD4 IRAK1 KLHDC7B CDK16 ASIC4 UBR2 MCEMP1 APOL1 FBXL13 OR10A2 MATN2 LARP7 BCAR1 TCF3 NUP210L QSOX2 YIPF6 PCM1 AURKA WNT16 AKAP3 ADRA2C CBFA2T3 SIGLEC14 PLD2 OR6K2 AKAP4 STAT4 DCAF15 TRIM25 UGT1A10 GABRA3 COL6A6 GLP1R MCHR1 CSNK1G1 SYNJ1 SEC31B CUL7 FAM20A MIB2 AASDH NOP56 FBXL22 CACNA1F INPP5B PTPN7 MYO9B NADK ESX1 QRFPR TAAR9 IFIT2 USP21 ZWINT SAG SLC11A1 PNLIPRP3 CTDSP1 RTP4 GGT5 TGFB1 DSG2 OR5K4 NOC3L NFKBIE ASH1L TAF6 FBXO40 AHNAK AP4E1 TTC21B OR10R2 COL9A1 DNAI3 NUP205 AGPAT2 MATN3 PRKN BPI NWD1 NOL10 DIS3L2 IL25 HPSE2 CTBP2 LUZP4 SMO NOP9 RNF213 ATP1B4 AFDN COL6A1 AKAP14 SP100 POLE GART OR52N2 ACTRT2 FOXO4 MPP1 PMEPA1 PHKB NMS GTF2E2 TAS1R3 BCR GTPBP1 COX10 MYLK MLNR FLG2 TAF4 OR2T35 TCTN1 BMP2K RPF1 GOLGA6L6 EPHX2 SUN3 CCN3 ADAMTS13 UPF3B PIKFYVE DGKZ NPSR1 PHLPP1 UBQLN2 ARHGEF37 UGT1A6 OR4P4 KLHL28 MTHFR PJA1 RINL CCDC22 ADRA1A OR51M1 CRISP3 MAGED2 UGGT1 CITED1 SMURF2 SPAG5 OR4N5 GREB1 COL4A2 ZC3H8 RERE TTC3 FBRS PNPLA2 PTGER1 TFE3 EXOSC3 TAX1BP1 PLEKHG6 MED15 KCNB1 NFATC4 OR52B6 PCNT DYNC2LI1 INTS1 PKP2 POLR1E TCTN3 PKHD1 TRIO EEF2K DSP WWTR1 CACNG6 ZNF185 FAM20C OR51A4 SMC1A ARHGAP4 PTPRJ TRAPPC8 OR2A14 CD68 PTGDR2 FHIP1B OR1C1 ABTB3 USP6 NBN WDR35 RBMXL3 ALMS1 TRIM66 COL23A1 OR1N2 RAB40A HPR ATP1A4 FGG FUNDC1 RAD50 GNA12 CASP7 PCARE MAEL OLFML2B HECTD4 DTL OAS1 TRIM64B MRPS34 ATP6V0A2 PDGFRB LIPF NCOA3 NCAPD2 OR1L6 MSLN ARHGEF19 COL26A1 EHHADH EMILIN1 SPON2 ITGA11 MAN2B1 SLC2A10 CSGALNACT1 ORC3 PENK CSPG4 FCHO1 SFRP2 ZNF44 DCAF4 OR13C5 OR13C2 OR2Y1 CXCR1 BGN MRPL4 P2RY4 OR56A3 DQX1 EIF3F TGIF1 SP140 NBAS PACSIN2 TAF5 CREB3L2 ADAMTSL4 HRNR ADCY8 GTPBP3 OR5AK2 TIMM44 ASB16 ZZEF1 GBF1 PDHA2 CASP5 PARD3 RALGDS DGKI PCSK9 NSD1 NUP107 NR0B1 DHX38 SOD3 NEDD4 SRGAP1 ITGA2 PTGFR USP8 MFGE8 TNRC6B ERCC2 ABCA2 ADAM19 TRAPPC10 CASP9 PODXL BNIP3 CPPED1 GRIN3A EXOC6 ACTN2 OR2G3 UGT2B17 GCKR RIMS1 OR51I1 AXIN1 KIF7 PLXNB1 DDX60 LRG1 TXNDC5 SNAPC1 BARD1 PLD4 OR10W1 NRG1 CEP89 CCL13 PER1 TMEM132A MCF2 PIAS4 RNF135 SH2D3A RIPK4 JUP OR14I1 RSKR MLN GABRE RELN ARHGAP17 COG1 MECP2 SDF2L1 PTPRB RUBCN LHX3 APOB RRBP1 GLA FOXN4 LAMA1 PTGER4 ADCY2 GRIA3 P2RY10 PML WDR18 AFG2B IKBKE TYK2 CPNE3 MPDZ NOTCH2 RPAP2 MESP1 RNF32 DSTYK FBXO44 SCML2 ZNF217 EPN1 UNKL HAVCR2 CHL1 OR1L4 RHOT2 FCF1 IL17RC OR1I1 CACNB2 CCNO TAS2R1 PEBP4 LOXL1 STARD8 DHTKD1 UBQLN4 UBE3D TTC21A TAS2R38 NUDT19 TFRC DNMBP ASAH1 PRDM2 MRPS7 NXT2 DBNL GOLGA4 FMN1 SMG7 GFRA1 RPN2 CLTCL1 NOS1 CEP128 NUP88 OR4N2 TMF1 PRKD1 UBR4 SMC1B SSR1 HELZ2 GBE1 ADAMTS9 IFT38 CETN1 FBXW4 CSF2 ITGAD PDCD7 SETMAR MYO5C PIGM HECW1 COQ3 GYG1 SLC2A13 DHX34 TBX15 MAPK13 WDR91 ACADL SLC22A9 CENPE CREG1 MAF RBL2 PRG3 GNAS ITGB5 MAD1L1 ELOB PER3 HRC COL20A1 B4GALNT3 ENAM ARFGEF3 THOC5 COL4A5 PROS1 KCNJ11 VNN1 WAS VPS18 MICAL3 CCNJL GCC1 P2RY13 MICALL1 PTN ARSB FBN2 HTATIP2 ICAM5 RNF223 DDX3X VWA1 TSPAN6 ARHGAP29 OR6A2 AMELX ABCB8 CHIT1 TCF7L1 APPL2 STAT2 OR2T10 PFKFB1 ARHGAP22 HTT EIF3J CDC42BPA TXNIP ABCA7 MELTF FOXO3 FBN3 TIAM2 OR7A10 DOCK4 MC1R IFT140 CACNA1S OR52N1 ADH7 MMP17 ATP1A2 PKD2L1 SIRT6 WDR64 RNF225 HDAC10 APAF1 USH2A CSNK1A1L BDKRB2 MYO1B AFTPH TP53 SUOX LEPR OR4A16 TCF4 OR52E8 PTPN18 GIPR GSPT1 CLEC4M HTR6 CNGA2 MAGI3 OR11H6 CALCOCO2 RAF1 KCNE5 CAPZA3 PIK3CG RFX1 SPTBN4 LAMC1 CCR5 TXNDC16 TBL3 SMPD1 KLHL25 CTSD FAM13A MCM10 SYT7 TRDN HCRTR2 GABRR2 APC HSDL1 OR10P1 ARHGEF12 ARHGAP25 PRKDC MADD TNS1 GATA2 HVCN1 THSD7B ADAMTS15 MAPK8IP3 KIF20B OR51A2 GRM6 SKA3 OR51B5 TIAM1 COL4A1 LATS2 ADAMTS10 COL24A1 CENPI XIAP RRP1B HIF3A JAK2 TFB2M ARHGEF33 NTSR1 ARHGAP39 CD40LG GAA LAMB2 C9orf72 LAMA2 SFI1 SLC26A6 XRN2 PTGES2 THSD1 RELB SLC44A2 FZD4 DCP1A TPR BSN LARP4 SSTR1 GTSE1 SMPD3 TAOK2 MYO10 LTN1 SLC34A1 ENTPD3 NFATC1 RBPJL CRHR2 RNASE3 NPC1L1 SUCO HUWE1 LIPG CPVL INTS7 ADAR DDX60L GPRC6A GPR143 CREB3L4 FBXO5 ATM TIMM17A MAGT1 SSTR5 PROKR2 TMED9 UTP6 LONRF2 COA6 FN1 INSIG1 RASAL1 USP4 MISP MYO1H MCM5 CRADD RTN4 R3HCC1 KIF23 DBF4 SEC23IP PLD1 PIK3C2A ANKZF1 OR5B17 SMC4 KIAA0319 URB1 TNRC6A COL16A1 CP DCAF5 SSTR4 CHPF2 PKHD1L1 GPC1 ARHGAP31 VPS33A PLA2G4C TAF4B NOX4 HAUS2 NID1 C5AR1 POLR1G ITGA1 PLCE1 COL3A1 CASR TCEANC AIPL1 GYG2 AIFM1 SALL4 UGT2B28 GRK4 ADAMTSL3 TAS2R4 IQSEC1 RPL28 ARHGEF11 ROR2 CTSB OR4C11 TNC GPX4 EXOC1 DSG4 ZEB1 HEXB WDR19 LTK RNF217 MOSPD2 APOO TEK KLC4 KNTC1 SLCO4C1 EIF4G1 ATG7 CASK KHSRP OPN3 TBC1D1 ACSBG2 KLK3 APOBEC3F ARHGAP42 PPIF GPR156 FBXO41 SETD7 CUL9 ARHGEF28 CENPN ZRSR2 CREB3L1 PKD1 ARID4B TRPM6 ECPAS TEAD4 ELF4 SETD1A SIRT3 FERD3L KLHL30 TNKS2 CSNK2A3 KBTBD13 NPFFR1 F5 LTF USP2 GYS2 PTPN13 MAP3K5 GEMIN4 LPCAT2 ABCA13 SPDL1 CDKN1B IFI35 CALCA TBC1D8B IRAG2 MYLK3 SPG7 HRG MYH13 PAK5 SSR4 ARAF TAS2R16 MRPL11 NOP14 CLEC4C TLL1 VTI1B DIXDC1 HIVEP3 ADA2 PLXNA3 OXNAD1 NLRP4 BRCC3 CDH5 COQ2 ITGAE RAB3GAP2 KMT2B RRP8 FLT4 ARHGEF10L TRIM49 COL5A1 OR4S2 COL6A5 MAP1S QRSL1 CALML5 KIF14 ATR RPS6KA5 ZSWIM2 SEL1L3 LPIN3 ZNFX1 GEMIN8 C3AR1 SNRNP48 TIMM21 ADH1B TBP HLA-DRB5 TMBIM1 ATAD2B

Column: 439_2021_2397_MOESM21_ESM.xlsx-PanelApp-Core; 439_2021_2397_MOESM21_ESM.xlsx-PanelApp-Core_Genes
Caption: Supplementary file21 (XLSX 12241 kb)
Genes (274): POLR3F CD3E TNFSF11 ATM C8B FASLG G6PD STAT2 C9 PTPRC CD27 PARN TMC8 MAD2L2 IL21R DKC1 FAS TYK2 EXTL3 ITK DICER1 FANCC ZBTB24 HELLS MAGT1 IL23R RASGRP1 STXBP2 PALB2 ZAP70 JAK3 CARD9 SKIC2 C1QA TPP2 SPINK5 UNC93B1 CIITA RAD51C IFNGR2 IL6 TNFRSF1A IFNE CEBPE DCLRE1C RIPK1 TICAM1 CFD RNASEH2B IGLL1 FANCB SP110 C8A DNMT3B SH2D1A STX11 AICDA C5 RNASEH2A TAP1 HDAC6 NOD2 PRKDC IFNGR1 IL10RA CTSC PSMB8 XRCC2 RFWD3 NLRC4 ERCC6L2 RFXANK AIRE CSF2RA NCF1 CD244 STK4 HAVCR1 IRF4 ITGAV VPS13B IL2RG CYBA RFX5 RFXAP MYO5B C7 TCF3 IL1RN IL12B UNC13D RBCK1 FANCI RNASEL MSN COPA BACH2 IL7R CASP8 TCIRG1 C1QC GFI1 PIK3R1 KLF2 IL12RB1 IFITM3 SKIC3 CD70 C6 LIG4 IL36RN CASP10 HTRA2 MYSM1 OTULIN FANCE TNFAIP3 TCN2 RAB27A FANCM XIAP CFP BTK TRNT1 CD14 CCBE1 MCM4 CD46 CASP1 C1QB HLA-B CCL5 NBN C4A CCL2 IL10RB FANCL HAX1 ATP6AP1 TBK1 NOS2 FANCG TTC7A PIK3CD IL2RA CLPB LPIN2 BLK NFKB1 SMARCD2 WRAP53 NSMCE3 SLC46A1 FADD TMC6 NLRP12 RNASEH2C CXCR4 CD19 STAT1 DOCK8 MAP3K14 CFI LRBA C3 CYBB ERCC4 RANBP2 CSF2RB IL17RA C2 CD3G RAG1 ADAR CD55 TLR3 MEFV CCR2 IFNA1 RTEL1 PRKCD FANCF TFRC CFH CXCL8 LCK PEPD CDCA7 NFKB2 LAMTOR2 SPPL2A POMP WIPF1 SAMHD1 ITGB3 CD40 G6PC3 SMARCAL1 ADA2 GATA1 POLA1 STAT3 CHD7 GATA2 CD59 PRF1 CD3D SLX4 PLCG2 IRAK4 C4B EFL1 LYST TP53 SNX10 IRF8 SBDS FOXP3 FANCD2 PNP FERMT3 NCF2 LAT IKBKG IL17RC PAX1 CDC42 IRF2 AIM2 KIAA0319L DAG1 AP3B1 HLA-DRB1 F12 RORC PGM3 ELANE BRIP1 FANCA BLM CARMIL2 CIB1 ARPC1B UNG CORO1A CD40LG NFKBIA NHEJ1 NHP2 ACP5 SERPING1 PSTPIP1 PIK3CG RNF168 STN1 IL10 RPSA FAT4 ACD ICOS AK2 BLNK ADA NLRP3 IL12RB2 IRF1 SGPL1 ITGB2 RAD51 TLR7 WAS GINS1 RAG2 MVK

Column: 439_2021_2397_MOESM21_ESM.xlsx-PanelApp-Overlapping_Genes
Caption: Supplementary file21 (XLSX 12241 kb)
Genes (104): RFWD3 TICAM1 TLR7 CFI C8A GATA2 C8B PLCG2 ADAR MSN VPS13B NOD2 GATA1 IL6 CD40LG HAVCR1 NLRC4 RANBP2 LYST ACP5 CYBB TYK2 IL17RA XIAP ERCC6L2 SPPL2A CSF2RA TCF3 IL7R TMC8 C6 SP110 CARD9 CFH KLF2 UNC93B1 RFX5 AIM2 IL12RB2 UNC13D BLK MAGT1 LRBA DAG1 NBN PRKDC IL23R ATP6AP1 CD19 HAX1 IFNGR1 OTULIN SLX4 TCN2 WAS FANCB IFNGR2 ATM STAT2 ADA2 RNF168 CHD7 ERCC4 FANCI PRF1 IL17RC C5 TLR3 RNASEL RNASEH2B G6PD CD3G IL12RB1 CEBPE RAG1 PIK3CG FANCF PALB2 PEPD TTC7A EFL1 POLA1 PNP PSTPIP1 FANCA IL10RB MYO5B MEFV TFRC TP53 HDAC6 C9 FANCM PAX1 CSF2RB AIRE DKC1 SKIC3 CASP8 RTEL1 FAT4 CFP IGLL1 SPINK5
